Paper: PMC7961149
Source: Rummagene, which extracts columns of genes from supplementary tables. Genes are given as human symbols even where the study used another organism, and not in the table's order.

Column: 41420_2021_423_MOESM2_ESM.xlsx-Tabelle1-Unnamed_7
Caption: As a part of our study, we conducted microarray analyses of **2**  STable 2
Genes (67): ARC ATG12 AURKA BCAR1 BECN1 BTG2 CASP10 CASP2 CASP3 CASP5 CASP6 CASP7 CASP8 CCL2 CCL20 CCNA1 CCNA2 CCNB1 CCNB2 CCNC CCND1 CCNE1 CCNE2 CCNF CCNG2 CCNK CCNT1 CDK1 CDK12 CDK17 CDK20 CDK7 CDK9 CENPF CUL1 CXCL8 DRAM2 DUSP2 EGR1 EI24 FBXO32 FOS GADD45A GADD45B H1-5 IER5 IL6 IRX3 JUNB MAP1LC3A MAP1LC3B MEN1 NEK2 NEK4 PLK1 PTGS2 RBBP6 RTF1 SERPINB2 SERPINE1 SIN3A SIRT3 SMC3 SQSTM1 TFPI2 TTK ULK2
